Source: Rummagene, which extracts columns of genes from supplementary tables. Genes are given as human symbols even where the study used another organism, and not in the table's order.

Genes (5): BGLAP CD248 CD68 ICAM1 IL6
Column: ar4158.nxml--Gene
Caption: Expression of mRNA for IL-6, chemokine ligand **2**  Primer sequences18SIL-6CCL-2VCAM-1ICAM-1BGLAPCD68P4htmCD248

Paper: PMC3672796
